Paper: PMC11603898
Source: Rummagene, which extracts columns of genes from supplementary tables. Genes are given as human symbols even where the study used another organism, and not in the table's order.

Column: 12915_2024_2071_MOESM2_ESM.xlsx-Table_S3-Unnamed_10
Genes (371): ABCB7, ABCB9, ACE2, ACKR4, ADGRE3, AFF2, AGPAT2, AGTR2, ALAS1, ALG1, ALPL, AMER1, AMMECR1, AMOT, AMOTL2, AOPEP, AP1S2, APBA2, APOBEC1, ARHGAP26, ARHGAP40, ARHGEF26, ARL14EPL, ARSF, ARX, ASAP3, ASB1, ASIC3, ATG4A, ATP2C1, ATP6AP1, ATP6V0E1, ATP6V1B2, AZIN2, B3GAT1, BAIAP2, BARHL1, BARX1, BCAS2, BEND2, BICD2, BMP15, BSND, C10orf71, C14orf180, C1GALT1C1, CADM1, CALN1, CAPN6, CASK, CAV3, CCDC62, CCN1, CCR6, CD3D, CD40LG, CEP43, CERS6, CFAP144, CHIC1, CHM, CHRDL1, CHST1, CHST7, CLCN4, CLCN5, CLDN5, CLEC4M, CLSPN, CMPK2, CNGA2, CNKSR2, CNKSR3, COL4A5, COL4A6, COLEC11, COPS9, COTL1, CPA4, CPNE5, CRCP, CRX, CSGALNACT1, CSRNP2, CT55, CTDP1, CYP17A1, DAAM2, DACH2, DCDC2C, DCX, DDX53, DGKK, DKC1, DLL4, DMD, DNAAF6, DNAJA4, DOCK11, DRP2, DYNLT5, EEF2, EFHC2, EFNB1, EGFL6, EIF2S3, ELFN1, ELL, EML6, ENOX2, EP400, EPSTI1, F7, FAM110D, FAM120C, FAM133A, FAM78B, FCER2, FCHO1, FEZF1, FGD1, FGF13, FMR1NB, FN3KRP, FRMPD4, FTSJ1, FXYD2, FZD4, GDF3, GK, GLB1L3, GLI2, GLP1R, GNAZ, GNG4, GOLGA2, GOLT1A, GPC3, GPR101, GPR161, GPR173, GRAP, GRIA3, GRIFIN, GRIN2A, GTF2F2, GUCY1B1, H3-5, HCCS, HDAC8, HDDC3, HDHD5, HDX, HEBP1, HEPH, HEYL, HPRT1, HTATSF1, HTR2C, HUWE1, IFNLR1, IGSF8, IGSF9B, IKBKG, IL13RA2, IL1RAPL1, IL1RAPL2, IL33, IRF4, IRS4, ISCA1, JADE3, KAT2A, KBTBD4, KCND3, KCNE5, KCNH1, KCNJ9, KDM6A, KIF21A, KLF8, KLHL15, LAS1L, LGI3, LLGL1, LRRC27, LRRC3C, LY6G5B, LYAR, LYZL1, MAB21L3, MAGEB1, MAGEB5, MAGEE1, MALL, MAMLD1, MAN1C1, MAOA, MAP7D3, MAPK1, MBNL3, MBTPS2, MC3R, MCCD1, MCRIP2, MCTS1, MED29, MEF2D, MEST, MFAP2, MGAT5B, MID1, MID1IP1, MORC1, MORC4, MORN5, MRFAP1, MRPS9, MSN, MTM1, MYT1L, NAV2, NBEAL2, NCS1, NDUFS5, NEXMIF, NFATC1, NKAP, NLRP13, NR0B1, NRK, NUDT10, NUP210, NXF2, OFD1, OLFML2B, OPHN1, OSM, P2RX2, P2RY13, PABPC1L2A, PABPC5, PAFAH1B1, PAFAH1B3, PAK3, PATZ1, PCDH19, PGRMC1, PHF8, PHKA1, PIGA, PINLYP, PITPNM3, PLEKHA5, PLS3, PLXDC1, PLXNA3, POF1B, POLR2B, POU3F4, PPARGC1B, PPP1R14A, PPP1R2C, PRMT8, PRPS1, PRR32, PRRG3, PTCHD1, PTPRS, PURG, RAB20, RAB33A, RBM10, RBM41, RP2, RPGR, RPS19BP1, RPUSD3, RTKN, RTL10, RTL9, RUVBL1, SAFB, SCML1, SH2B3, SH3GL1, SH3KBP1, SH3PXD2A, SHROOM4, SIGLEC10, SIRPB1, SIRT5, SLAMF9, SLC17A7, SLC24A1, SLC35F3, SLC6A14, SLC7A10, SLC7A5, SLITRK2, SMARCA1, SMOC2, SNORC, SORL1, SPARCL1, SPPL2C, SRPX, SRPX2, STARD5, STK26, SULT1A1, SVOPL, SYNE3, TAF1, TAFA5, TBC1D8B, TBX3, TCEAL7, TCP11, TEX13C, TEX47, TGIF2LX, TIMM10, TM9SF2, TMEM132B, TMEM132D, TMEM150B, TMEM164, TMEM18, TMEM200B, TMEM204, TMEM47, TMPRSS12, TNF, TNFRSF19, TNS4, TRAIP, TRARG1, TRIB2, TRMT2B, TRMU, TRPC5, TSC2, TSNARE1, TSNAX, TSPAN4, TSPAN7, TSPO2, TSR3, TUBG1, TXNDC2, UPF3B, UPRT, USP9X, VASN, VAX1, VEGFD, VIPR2, VSIG1, WDR44, WFDC1, WNT7B, XKR7, XKRX, YAE1, ZBTB39, ZDHHC8, ZIC1, ZIC3, ZNF740, ZNF791

Column: 12915_2024_2071_MOESM2_ESM.xlsx-Table_S4-Unnamed_1
Genes (142): ABTB3, AHNAK, AIFM2, ALOX5AP, AMN1, ANAPC5, APOE, AQP1, ARPC1B, ARPP19, ATP6V1E2, AUH, BCAN, BOK, BRD8, BRF2, CABIN1, CAPN5, CAT, CCDC9, CELF4, CHTOP, CMTM6, COX8A, CRIP1, CYB561D1, DEDD2, DEFB130A, DMRTA1, DMTN, EIF4G1, ENKD1, ENO2, ESR2, EZR, FAHD2A, FAM216B, FAM25A, FHIP1A, FLT4, FMO1, GDPGP1, GLCE, GLT8D2, GNG4, GSDMD, HAPLN2, HBQ1, HGH1, IGF2BP1, IL7, KCNH6, KDM1B, KIF17, KIF1B, KLHL17, KYNU, LIN52, LRRC31, MAPKAP1, MATCAP1, MGP, MPZL1, MRPL22, NABP1, NBEAL1, NCKAP1L, NF1, NFIL3, NOP56, NR3C1, NSG2, NUMBL, ODAPH, P2RX7, PAWR, PCNT, PGGHG, PLEKHA1, PMFBP1, PPP1R14A, PRDM6, PRKCD, PRPF8, PRSS2, PRSS33, PRSS55, PSAP, PTCHD4, PTN, QTMAN, RAN, RBFOX2, RBM25, REEP4, REG4, RGMA, RHAG, RIMS2, RNASE4, RNPEPL1, RWDD2A, SACK1G, SAPCD2, SAXO4, SERPINA1, SERTAD4, SETD1B, SFXN3, SHISA7, SLC17A1, SLC23A3, SLC25A29, SLC25A44, SLC66A2, SNRNP70, SPHK2, SPIB, TACR2, TBX18, TEP1, THBS3, TMEM102, TMEM106C, TMEM8B, TMPRSS5, TNFAIP2, TREH, UBA2, UBE2G1, UNC13D, USP19, VAMP1, VWC2, WDR64, WSCD2, XIRP1, XPNPEP1, ZFAND4, ZMYND15, ZNF106, ZNF74
